Paper: PMC8422076
Gene lists read by software from the paper's tables and supplementary files (Rummagene). Names were converted to human gene symbols, whatever the organism studied; row order is not kept.

Column: EMMM-13-e14365-s001.xlsx-List_of_genes-List_of_genes_linked_to_oxidative_stress_and_dyslipidemia_analyzed_for_genetic_variants
Caption: or dyslipidemia co‐segregating with the ACM phenotype (Appendix Fig S1; Appendix Table S4; Dataset **EV1**)  Dataset EV1  Click here for additional data file
Genes (241): ABCA1, ABCC1, ABCG5, ABCG8, ADA, ADIPOQ, AGER, AGT, AGTR1, AHR, AKR1C3, AKT1, ALB, ALDH1A1, ALOX12, ANGPTL3, ANGPTL4, AOX1, APEX1, APOA1, APOA2, APOA5, APOB, APOC2, APOC3, APOD, APOE, APP, AQP1, ATF2, ATOX1, BAD, BAK1, BAX, BCL2, BCL2L1, BNIP3, CASP3, CAT, CCL5, CCS, CD36, CHUK, CLU, CST3, CX3CR1, CYBA, CYBB, CYCS, CYGB, CYP2E1, DDIT3, DHCR24, DUOX1, DUOX2, DUSP1, EGFR, EPAS1, EPHX2, EPX, F3, FN1, FOS, FOSB, FOXM1, FOXO1, FTH1, FXN, G6PD, GAPDH, GCLC, GCLM, GGT1, GLRX, GLRX2, GPIHBP1, GPX1, GPX2, GPX3, GPX4, GPX5, GPX6, GPX7, GRK2, GSR, GSS, GSTM1, GSTP1, GSTT1, GSTZ1, HADH, HBA1, HBA2, HBB, HDAC1, HIF1A, HMOX1, HMOX2, HP, HPRT1, HSP90B1, HSPA1A, HSPD1, IGF1, IKBKB, IL18, IL1A, IL1B, IL6, INS, JAK2, JUN, KLF2, KRT1, LCAT, LCN2, LDHA, LDLR, LDLRAP1, LIPC, LIPI, LMF1, LPIN1, LPL, LPO, MAP2K2, MAP3K5, MAPK1, MAPK14, MAPK3, MAPK8, MAPK9, MB, MBL2, MDM2, MGST3, MIF, MMP2, MMP9, MPO, MPV17, MSRA, MT-CO2, MT3, MTOR, MTTP, MUC5AC, NCF1, NCF2, NFE2L2, NFKB1, NFKB2, NGF, NOS1, NOS2, NOS3, NOX1, NOX4, NOX5, NPC1, NQO1, NUDT1, OGG1, OLR1, OXR1, PARK7, PCSK9, PDGFRA, PDGFRB, PDLIM1, PLA2G4A, PLA2G7, PNPLA3, PON1, PON2, PPARA, PPARG, PPP1R17, PRDX1, PRDX2, PRDX3, PRDX4, PRDX5, PRDX6, PRKAA2, PRKCA, PRKCB, PRKCD, PRKCE, PRKCQ, PRKCZ, PRKD1, PRNP, PRODH, PTGS1, PTGS2, PTK2B, PXDN, RELA, RELB, RHOB, RNF7, ROMO1, ROS1, SDC1, SELENOP, SFTPC, SFTPD, SHC1, SIRT1, SIRT2, SIRT3, SLC7A11, SNCA, SOD1, SOD2, SOD3, SPHK1, SQSTM1, SRC, SRXN1, STAT1, STAT3, TBP, TGFB1, TLR4, TNF, TP53I3, TPO, TRAP1, TRPM2, TTN, TXN, TXN2, TXNIP, TXNRD1, TXNRD2, UCP2, UCP3, USF1, XDH

Column: EMMM-13-e14365-s001.xlsx-List_of_genes-Unnamed_2
Caption: or dyslipidemia co‐segregating with the ACM phenotype (Appendix Fig S1; Appendix Table S4; Dataset **EV1**)  Dataset EV1  Click here for additional data file
Genes (235): ABCA1, ABCC1, ABCG5, ABCG8, ADA, ADIPOQ, AGER, AGT, AGTR1, AHR, AKR1C3, AKT1, ALB, ALDH1A1, ALOX12, ANGPTL3, ANGPTL4, AOX1, APEX1, APOA1, APOA2, APOA5, APOB, APOC2, APOC3, APOD, APOE, APP, AQP1, ATF2, ATOX1, BAD, BAK1, BAX, BCL2, BCL2L1, BNIP3, CASP3, CAT, CCL5, CCS, CD36, CHUK, CLU, CST3, CX3CR1, CYBA, CYBB, CYCS, CYGB, CYP2E1, DDIT3, DHCR24, DUOX1, DUOX2, DUSP1, EGFR, EPAS1, EPHX2, EPX, F3, FN1, FOS, FOSB, FOXM1, FOXO1, FTH1, FXN, G6PD, GAPDH, GCLC, GCLM, GGT1, GLRX, GLRX2, GPX1, GPX2, GPX3, GPX4, GPX5, GPX6, GPX7, GRK2, GSR, GSS, GSTM1, GSTP1, GSTZ1, HADH, HBA1, HBA2, HBB, HDAC1, HIF1A, HMOX1, HMOX2, HP, HPRT1, HSP90B1, HSPA1A, HSPD1, IGF1, IKBKB, IL18, IL1A, IL1B, IL6, INS, JAK2, JUN, KLF2, KRT1, LCAT, LCN2, LDHA, LDLR, LDLRAP1, LIPC, LIPI, LMF1, LPIN1, LPL, LPO, MAP2K2, MAP3K5, MAPK1, MAPK14, MAPK3, MAPK8, MAPK9, MB, MBL2, MDM2, MGST3, MIF, MMP2, MMP9, MPO, MPV17, MSRA, MT3, MTOR, MTTP, MUC5AC, NCF1, NCF2, NFE2L2, NFKB1, NFKB2, NGF, NOS1, NOS2, NOS3, NOX1, NOX4, NPC1, NQO1, NUDT1, OGG1, OLR1, OXR1, PARK7, PCSK9, PDGFRA, PDGFRB, PDLIM1, PLA2G4A, PLA2G7, PNPLA3, PON1, PON2, PPARA, PPARG, PPP1R17, PRDX1, PRDX2, PRDX3, PRDX4, PRDX5, PRDX6, PRKAA2, PRKCA, PRKCB, PRKCD, PRKCE, PRKCQ, PRKCZ, PRKD1, PRNP, PRODH, PTGS1, PTGS2, PTK2B, PXDN, RELA, RELB, RHOB, RNF7, ROMO1, ROS1, SDC1, SELENOP, SFTPC, SFTPD, SHC1, SIRT1, SIRT2, SIRT3, SLC7A11, SNCA, SOD1, SOD3, SPHK1, SQSTM1, SRC, SRXN1, STAT1, STAT3, TBP, TGFB1, TLR4, TNF, TP53I3, TPO, TRAP1, TRPM2, TTN, TXN, TXN2, TXNRD1, TXNRD2, UCP2, UCP3, USF1, XDH

Column: EMMM-13-e14365-s001.xlsx-Analysis_Family_2-Ensembl_Gene_ID; EMMM-13-e14365-s001.xlsx-Analysis_Family_2-Gene
Caption: or dyslipidemia co‐segregating with the ACM phenotype (Appendix Fig S1; Appendix Table S4; Dataset **EV1**)  Dataset EV1  Click here for additional data file
Genes (6): CYP2E1, IGF1, NFKB2, SELENOS, TTN, TXNRD1
